Paper: PMC10697615
Source: Rummagene, which extracts columns of genes from supplementary tables. Genes are given as human symbols even where the study used another organism, and not in the table's order.

Column: v319.xml-Table_4-Target
Genes (6): CD37, TNFRSF8, CD5, BSG, CD4, CD7
